Gene lists read by software from the paper's tables and supplementary files (Rummagene). Names were converted to human gene symbols, whatever the organism studied; row order is not kept.

Genes (8): EP300, SHANK3, ADNP, NF1, ASH1L, PRKD1, SCN2A, PTEN
Column: fgene-14-1108440.nxml--Ensemble_ID
Caption: cases decreased compared with the average value of RNA expression level of 354 patients (**Table 5**)  RNAseq results of positive SNVs detected in this ASD cohortENSG00000116539ENSG00000100393ENSG00000136531ENSG00000101126ENSG00000251322ENSG00000196712ENSG00000184304ENSG00000171862

Paper: PMC10076746
